Paper: PMC9122682
Gene lists read by software from the paper's tables and supplementary files (Rummagene). Names were converted to human gene symbols, whatever the organism studied; row order is not kept.

Column: ECAM2022-2635375.nxml--Target
Caption: as the key nodes for visualisation (Figure 4(b)). Target site-specific information is shown in **Table 2**  Information on 20 core targetsSTAT3JUNAKT1MAPK3MAPK1TP53TNFMAPK8MAPK14IL-6EGFRFOSAPPVEGFAESR1CTNNB1EGFCXCL8EDN1MYC
Genes (20): EGF, MAPK3, FOS, TP53, VEGFA, JUN, ESR1, AKT1, MYC, CTNNB1, IL6, MAPK14, TNF, MAPK1, STAT3, EDN1, EGFR, CXCL8, APP, MAPK8
